Paper: PMC5482637
Gene lists read by software from the paper's tables and supplementary files (Rummagene). Names were converted to human gene symbols, whatever the organism studied; row order is not kept.

Column: oncotarget-08-36040-s002.xlsx-Table_S1-Table_S1_candidates_of_GATA3_related_genes_in_different_dataset_of_B-ALL; oncotarget-08-36040-s002.xlsx-Table_S3-Table_S3_candidates_of_GATA3_related_genes_in_different_subtypes_GSE33315; oncotarget-08-36040-s002.xlsx-Table_S4-Table_S4_candidates_of_GATA3_related_genes_in_different_types_of_leukemia_and_non-leukemic_healthy_bone_marrow_GSE13204
Caption: Totally 83 and 54 genes were positively and negatively related to GATA3 expression, respectively (**Supplementary Table 1**)
Genes (127): ADGRA3, AKAP13, ALDH7A1, ANAPC15, ARHGEF10, ATF3, ATP2C1, ATP9A, BANK1, BMP2K, CBLB, CCDC81, CCN2, CCND3, CCNH, CCNJ, CCNJL, CD2, CD84, CDK14, CELSR1, CEP68, CHD4, CHI3L2, CHST12, CHST15, CHST2, CSRP2, CXCL2, CXCL3, CYB5R2, DENND3, DPYD, DPYSL2, ECM1, EEF1B2, EEF2, EIF3D, EIF4B, ELK3, ERGIC3, ETV6, FBL, FHL1, FNBP1, FNDC3A, FUT7, GABBR1, GATA3, GBP2, GNA15, GPR18, GSE1, GTF2F1, GYG1, HIPK1, IFI44, IGF1R, IGFBP4, ITGA6, ITM2A, JARID2, KATNB1, KBTBD11, KCTD12, KDM5B, KHDRBS3, LAT2, LEPROTL1, LGMN, LILRA2, MAF, MAST4, MBOAT7, MCAM, MEF2C, MFNG, MILR1, MME, MSL2, NFIL3, NOP53, NPY, NXN, P2RY14, P4HA2, PHB2, PPP3CC, PRDX1, PRKCQ, PSD3, PTK2, PTK2B, PTP4A2, PTPRD, PTPRM, PTTG1IP, RCAN1, RGL1, RIN3, RORA, RPL13, RPL13A, RPL3, RPL4, RPL6, RPS9, SAMSN1, SATB1, SCML2, SH2D1A, SLC25A14, SLC35E3, SLC43A3, SMTN, SOX13, SPTBN1, STAT4, TCL1A, TRIM38, TSEN34, UPF1, UPF3B, VPREB1, WT1, ZBED1, ZNF44

Column: oncotarget-08-36040-s002.xlsx-Table_S5-Table_S5_candidates_of_GATA3_related_genes_in_breast_cancer
Caption: Totally 83 and 54 genes were positively and negatively related to GATA3 expression, respectively (**Supplementary Table 1**)
Genes (157): ADAMTS9, AGAP3, AKAP13, ALDH7A1, ARHGEF10, ATF3, ATP2C1, ATP9A, BAG1, BANK1, BMP2K, C21orf91, CABLES1, CAMK2D, CBLB, CCDC81, CCN2, CCND3, CCNH, CCNJ, CD2, CD84, CELSR1, CEP68, CHD2, CHD4, CHI3L2, CHST12, CHST2, CLEC12B, COL27A1, CXCL2, CXCL3, CXXC5, CYB5R2, DENND3, DNAH1, DPYD, DPYSL2, ECM1, EEF1B2, EEF2, EIF3D, EIF4B, ERGIC3, ESAM, ETV6, FHL1, FNBP1, FNDC3A, FUT7, GABBR1, GBP2, GBP4, GNA15, GPR155, GPR18, GRAMD1A, GTF2F1, GYG1, HEY2, HIPK1, HS3ST3B1, IFI44, IGF1R, IGFBP4, IRAG1, ITGA6, ITM2A, JARID2, KATNB1, KBTBD11, KCTD12, KHDRBS3, LAT2, LEPROTL1, LGMN, LILRA2, MAF, MBOAT7, MCAM, MED26, MEF2C, MFNG, MME, MSL2, MTHFD2L, MYLIP, NFIL3, NOP53, NXN, P2RY14, P2RY8, P4HA2, PCDH17, PCGF5, PHB2, PPP1R16B, PPP3CC, PRDX1, PRICKLE1, PRKCQ, PSD3, PSMD10, PTK2, PTK2B, PTP4A2, PTPRD, PTTG1IP, RBBP6, RCAN1, RGL1, RIN3, RORA, RPL13, RPL13A, RPL3, RPL4, RPL6, RPS9, RTL6, SALL4, SAMSN1, SATB1, SH2D1A, SHB, SKI, SLC16A14, SLC25A14, SLC35E1, SLC35E3, SLC43A3, SLC6A6, SMTN, SOX13, SPTBN1, SPTY2D1, STAP1, STARD4, STAT4, STIM2, STT3B, TCL1A, TMCC3, TMEM181, TRIM38, TSEN34, UPF1, UPF3B, VASH2, VPREB1, WIPF1, WT1, ZBED1, ZNF331, ZNF44, ZNF792

Column: oncotarget-08-36040.nxml--Gene
Caption: series of filter steps were applied for candidate selection, including strict P value cutoff, r**2**  Strongest GATA3-related candidates in different datasetsNPYcoeffr2LGMNWT1MAST4FBLCD84ITM2A
Genes (7): CD84, FBL, ITM2A, LGMN, MAST4, NPY, WT1
